Paper: PMC1569882
Gene lists read by software from the paper's tables and supplementary files (Rummagene). Names were converted to human gene symbols, whatever the organism studied; row order is not kept.

Column: 1471-2105-7-399.nxml--Gene_name
Caption: probes among 28 ones were selected two times or more. As shown in Table **3**  The genes selected by PART-BFCS and the genes having high correlation with themMIFSCDSEPX1CYFIP2HSPCBOSR2TIMP3PCMFFBLN2LDHAGPR64PLXNA1ABRRARRES2RGS3
Genes (15): ABR, ADGRG2, CYFIP2, FBLN2, HSP90AB1, KCMF1, LDHA, MIF, MSRB1, OSR2, PLXNA1, RARRES2, RGS3, SCD, TIMP3
